Gene lists read by software from the paper's tables and supplementary files (Rummagene). Names were converted to human gene symbols, whatever the organism studied; row order is not kept.

Genes (42): AGBL4 WNK2 PCSK5 NACC2 TRIM24 BCR PPP6R3 ETV6 KCTD16 SLMAP THADA TRIP13 AFAP1 NOS1AP VCAN PAIP1 GKAP1 ACO1 TLE4 KCTD8 NAV1 WWOX GNAQ STRN3 SPECC1L CTDSP2 DAB2IP PRRX1 NOD1 PAN3 WDCP TBC1D2 KANK1 TRAF2 DENND1A RBPMS SQSTM1 QKI FAM117B PRKAR2A STRN VCL
Column: 13000_2023_Article_1400.nxml--Partner_genes
Caption: To date, there are approximately 42 partner genes involving NTRK2 rearrangement [2, 3, 5, 8–**1**]  Review of reported NTRK2 fusion tumors with different partner genesSTRNRBPMSWWOXGNAQDAB2IPTRAF2PAN3ETV6SQSTM1TRIM24BCRC2orf44KANK1AFAP1AGBL4GKAP1QKIKCTD8NACC2NOS1APPRKAR2AVCLVCANTBC1D2KCTD16STRN3SPECC1LWNK2TLE4ACO1CTDSP2DENND1AFAM117BNAV1NOD1PAIP1PCSK5PPP6R3PRRX1SLMAPTHADATRIP13

Paper: PMC10590500
